Paper: PMC11343593
Source: Rummagene, which extracts columns of genes from supplementary tables. Genes are given as human symbols even where the study used another organism, and not in the table's order.

Column: jciinsight-9-175290-s233.xlsx-1A-Heinzelmann_K_et_al_2022
Genes (621): AADAC, AASS, ABCA3, ABHD5, ACAA2, ACADL, ACAT1, ACAT2, ACP5, ACSL1, ACSL4, ACSS2, ADAMTS1, ADGRF5, ADH5, ADI1, ADK, ADRB2, AGER, AGPAT2, AIDA, AK1, AKAP13, AKIRIN2, ALKBH7, ALOX15B, ALPL, AMD1, APOC1, APRT, AQP1, AQP4, AREG, ARL8B, ARMC9, ARPC2, ASAH1, ASPH, ASRGL1, ATF4, ATP11A, ATP1A1, ATP1B3, ATP6V0A1, ATP6V0E1, B3GNT8, BCAT1, BCAT2, BDH2, BEX2, BEX3, BLVRB, BMP1, BMP2, BNIP3, BNIP3L, BRI3, BTG3, C11orf96, C15orf61, C16orf89, C1orf122, C1orf21, C1orf210, C2, C4BPA, C6orf62, CA2, CACNA2D2, CADM1, CAT, CAVIN1, CCDC141, CCDC47, CCDC57, CCDC59, CCL2, CCL20, CCND3, CD302, CD320, CD36, CD44, CD63, CD83, CDK4, CDKL2, CDV3, CEBPA, CEBPD, CEBPZ, CELF2, CEMIP2, CENPX, CEP70, CERS2, CFLAR, CHCHD7, CHD2, CHI3L1, CHI3L2, CHP1, CHPT1, CISH, CITED2, CKS2, CLDN18, CLIC2, CLIC3, CLIC4, CLINT1, CLPP, CNIH4, CNOT8, COBLL1, COLEC12, COX14, COX17, COX6C, CPB2, CPM, CPNE3, CRB3, CREB3L1, CREG1, CRK, CRTAC1, CSF3, CSF3R, CTSH, CXCL2, CXCL3, CYBRD1, CYP1B1, DBI, DCPH1, DCXR, DDX21, DDX46, DEGS1, DESI2, DHCR24, DHCR7, DHRS7, DLC1, DMBT1, DNAJB9, DNM2, DOK4, DPM2, DPYSL2, DRAM1, DUOX1, DUOXA1, DUSP6, EBP, ECH1, ECHDC1, EDEM1, EEF1B2, EEF1E1, EFNA1, EFNB2, EIF1, EIF1AX, EIF1B, EIF2S2, EIF3A, EIF4E, EIF4EBP1, EIF5B, ELAPOR2, ELL2, EML4, EMP2, ENO1, EPAS1, EPDR1, ERG28, ERLEC1, ERN1, ERP29, ESAM, ESD, ETS2, ETV1, ETV5, EVA1A, F3, FABP5, FADS1, FADS2, FAH, FAM177A1, FAM241A, FASN, FAU, FBP1, FBXW4, FCHO2, FDFT1, FDPS, FGF7, FGFR1, FGG, FGGY, FHDC1, FILIP1, FLRT3, FMO5, FNIP2, FOXA2, FTL, FURIN, G0S2, GADD45B, GALE, GATA6, GCHFR, GEM, GJA1, GKN2, GLO1, GLRX, GLS, GNAQ, GNG5, GOLGA4, GOLIM4, GOLT1A, GPR160, GSPT1, GSTA4, GUCD1, H2AZ1, HACD1, HERPUD1, HHIP, HIF1A, HIVEP2, HK2, HLA-DQB1, HMGCR, HMGCS1, HMOX1, HOPX, HOXD1, HPCAL1, HPN, HSBP1L1, HSD17B14, HSD17B4, HSD17B6, HSPB8, HYI, ICAM1, ICAM4, ID2, IDI1, IER2, IER3, IL6, IL6ST, IMPA2, INSIG1, ITGB6, ITPR3, ITSN2, IVD, JAK1, KCNJ15, KDM6B, KGD4, KIF1C, KLF13, KLF5, KLF6, LAMP3, LDHA, LDHB, LDLR, LGALSL, LGI3, LGMN, LIMCH1, LPCAT1, LPL, LRATD2, LRRK2, LSS, LURAP1L, MACF1, MACROD2, MALL, MALSU1, MAOA, MAP1LC3B, MAP2K3, MAP3K8, MAPK13, MAPKAPK2, MAST4, MAT2A, MBIP, MBNL1, MCCC1, MCFD2, MCRIP2, MCUR1, MEGF9, MFSD2A, MGLL, MGST1, MID1IP1, MIF, MLPH, MLX, MMAB, MMP28, MPC1, MPST, MRPL14, MRPL23, MRPL32, MRPL34, MRPS15, MSMO1, MSN, MT-ND1, MTDH, MTHFS, MTLN, MTRFR, MTUS1, MUC1, MVD, MVP, MYO1B, NAMPT, NAPA, NAPSA, NDRG1, NDUFA6, NDUFAF2, NDUFB9, NECAB1, NECAB3, NEDD4L, NEU1, NFIX, NFKB1, NFKBIA, NFKBIZ, NINJ2, NNMT, NOP10, NPC1, NPC2, NPM1, NPNT, NPR1, NR0B2, NR1D1, NRBF2, NRGN, NSA2, NUCLEOLIN, NUDT16, NUP58, NUPR1, OAZ1, ODC1, ORM1, OTULINL, P3H2, PACSIN2, PARD6B, PARM1, PCDH9, PCF11, PCSK2, PCSK9, PDCD5, PDE4D, PEBP1, PEBP4, PEG10, PFKFB2, PGC, PHACTR1, PHGDH, PID1, PIGA, PIGR, PIP5K1B, PLA2G1B, PLA2G4F, PLAAT3, PLD3, PLIN2, PLLP, PLPP3, PMF1, PMM1, PNRC1, POLR1D, POLR2C, POLR3H, PPA1, PPP1R10, PPP1R1B, PPP2R5A, PRDX6, PRSS8, PSMA3, PTP4A2, PTPN1, PTPN13, PTTG1, PXMP4, QDPR, QPRT, QSOX1, RAB17, RAB20, RAB27A, RAB2A, RAB32, RAD21, RANGRF, RAP1A, RAP1GAP, RASD1, RASEF, RASGRF1, RASSF7, RBBP6, RBM3, RBPMS, RCAN1, RDH10, RFC1, RGS16, RHOBTB2, RIDA, RILP, RMDN2, RNASE1, RND1, RNF145, RPL14, RPL18, RPL19, RPL21, RPL23, RPL24, RPL27, RPL30, RPL36AL, RPL37, RPL37A, RPL5, RPL9, RPS10, RPS12, RPS13, RPS14, RPS16, RPS19BP1, RPS20, RPS21, RPS27, RPS28, RPS29, RPS3, RPS6KA2, RPS9, RPSA, RSBN1, RTN4, RWDD1, RYBP, S100A14, SAR1A, SAT2, SBDS, SC5D, SCD, SDC2, SDC4, SDR16C5, SEC61B, SEC61G, SECISBP2L, SELENBP1, SELENOM, SELENOP, SERPINA1, SERPINF2, SERTAD1, SF3B5, SFTA2, SFTPA1, SFTPA2, SFTPB, SFTPC, SFTPD, SGK1, SGMS2, SGPP2, SIVA1, SLC1A5, SLC22A3, SLC22A31, SLC25A3, SLC25A4, SLC25A5, SLC26A9, SLC27A3, SLC2A3, SLC34A2, SLC38A1, SLC38A2, SLC39A8, SLC3A2, SLC50A1, SLC68A1, SLC6A14, SLCO4C1, SMAGP, SMARCA5, SMC4, SMCO4, SMDT1, SNRPF, SNX25, SNX30, SOD2, SOD3, SON, SPAG9, SPRING1, SPRY4, SPTSSA, SQLE, SQOR, SQSTM1, SSH2, SSR3, ST3GAL5, ST7, STAM, STARD3NL, STX10, STX12, STX3, STXBP1, SULT1A1, SURF4, SUSD2, SYNE1, TACC1, TACC2, TAF1D, TANC2, TANK, TAOK3, TCIM, TFCP2L1, TFPI, TGFBR2, THOC2, TIFA, TIPARP, TKT, TM7SF2, TMED5, TMEM125, TMEM141, TMEM163, TMEM164, TMEM243, TMEM245, TMEM41A, TMEM41B, TMEM87A, TMEM97, TMPRSS2, TMSB4X, TNFAIP3, TOP1, TP53BP2, TPT1, TSPAN4, TTN, TUBA1C, TXLNG, TXNIP, TXNRD1, UBTD1, UQCC5, UQCR10, USP12, USP13, USP16, VEPH1, WIF1, WSB1, WTAP, WWC3, YAP1, YARS1, YBX1, ZBTB20, ZC3H12A, ZDHHC3, ZFAND1, ZFAND5, ZNF385B, ZNF593, ZRANB2

Column: jciinsight-9-175290-s233.xlsx-1A-Habermann_AC_et_al_2020
Genes (423): ABCA3, ACADL, ACAT1, ACAT2, ACOXL, ACSL1, ACSS2, ADGRF5, ADH5, ADI1, ADIRF, ADK, AGER, AGPAT2, AHCYL2, AK1, AKAP13, ALDH2, ALKBH7, ALOX15B, ALPL, AMD1, ANKRD29, APOC1, AQP1, AQP4, ARF1, ARHGEF1, ARPC2, ASAH1, ASPH, ASRGL1, ATF3, ATP11A, ATP1A1, ATP8A1, AZGP1, B3GNT8, BCAP29, BCAT2, BEX2, BEX3, BFAR, BLVRB, BMP1, BMP2, BNIP3L, BRI3, BTG1, BTG2, BTG3, C11orf96, C16orf89, C1orf21, C1orf210, C2, C3, C4BPA, CA2, CACNA2D2, CADM1, CAV1, CAV2, CCDC141, CCN1, CCND3, CCNL1, CD302, CD44, CD47, CD55, CDC42EP1, CDKL5, CEBPA, CEBPD, CERS2, CFL2, CGNL1, CHI3L2, CHP1, CHPT1, CISH, CITED2, CKS2, CLDN18, CLDN4, CLIC2, CLIC3, CMTM8, CNN2, COBLL1, COLEC12, CPB2, CPM, CREB3L1, CREG1, CRTAC1, CSF3R, CSRNP1, CTNNBIP1, CTSH, CXCL2, CXCL3, CYB5A, CYBRD1, CYP51A1, DAPK2, DBI, DCPH1, DCXR, DDT, DESI2, DHCR24, DHCR7, DLC1, DNAJB1, DNM2, DPM2, DRAM1, DUOX1, DUOXA1, DUSP1, EBP, EBPL, ECH1, ECHDC1, EEF1A1, EEF2, EFNA1, EGLN2, EGR1, EIF3H, ELAPOR2, ELF3, ELOVL5, EMP2, ENO1, EPB41L5, EPDR1, ERG28, ESAM, ESD, ETV1, ETV5, F3, FABP5, FADS1, FADS2, FAM177A1, FASN, FCHO2, FDFT1, FDPS, FGGY, FHDC1, FLRT3, FMO5, FNIP2, FTL, GADD45B, GALE, GEM, GGT1, GGTLC1, GKN2, GLS, GOLT1A, GPR160, GPRC5A, GSTA4, GUCD1, H1-0, H1-10, H1-4, H4C3, HACD1, HERPUD1, HHIP, HMGCR, HMGCS1, HOPX, HPCAL1, HPN, HSD17B4, HSD17B6, HSDL2, HSPA1A, HSPA1B, HSPA5, HYI, ICAM1, ID1, ID3, ID4, IDI1, IER2, IL34, INSIG1, ITSN2, JAK1, JUN, JUNB, KCNJ15, KGD4, KLF13, KLF6, LAMP3, LDHB, LDLR, LGI3, LGMN, LIMCH1, LIPH, LMO7, LPCAT1, LPCAT3, LPL, LRRK2, LSS, LTA4H, MACROD2, MALL, MAOA, MBIP, MCCC1, MEGF9, MFSD2A, MGLL, MGST1, MID1IP1, MKNK2, MLPH, MLX, MMP28, MPC1, MPST, MRPL14, MRPS15, MSMO1, MSN, MTCH1, MTUS1, MUC1, MVD, MYL9, MYLIP, MYLK, NAMPT, NAPA, NAPSA, NCOA7, NECAB1, NECAB3, NFKBIA, NFKBIZ, NKX2-1, NOP53, NPC1, NPNT, NPR1, NR1D1, NR4A1, NRGN, NUDT16, NUPR1, OCLN, OTULINL, P3H2, PAPSS2, PARM1, PCBP1, PCSK9, PDZD2, PEBP1, PEBP4, PEG10, PER1, PFKFB2, PGC, PID1, PIGA, PIGR, PIM3, PIP5K1B, PLA2G1B, PLA2G4F, PLAAT3, PLD3, PLLP, PLS3, PMM1, PNRC1, POLR2C, PON3, PPA1, PPP1R15A, PPP2R5A, PRDX6, PRKCZ, PRSS8, PRTG, PSMA3, PTPN13, PXMP4, QDPR, RAB17, RACK1, RAD21, RAP1A, RASSF7, RBM3, RGS16, RHOBTB2, RILP, RNASE1, RND1, RNF145, RNH1, ROS1, RPL10, RPL11, RPL14, RPL18, RPL19, RPL23, RPL24, RPL5, RPL6, RPL9, RPLP0, RPS12, RPS2, RPS23, RPS27, RPS3, RPS4X, RPS6KA2, RPS9, S100A14, S100A4, SAA2, SBDS, SC5D, SCD, SDC4, SDR16C5, SECISBP2L, SELENBP1, SELENOP, SEMA4A, SFTA2, SFTPA1, SFTPA2, SFTPB, SFTPC, SFTPD, SLC22A3, SLC22A31, SLC25A3, SLC25A36, SLC25A5, SLC25A6, SLC26A9, SLC27A3, SLC34A2, SLC39A8, SLC68A1, SLC6A14, SLCO4C1, SLPI, SMAGP, SNX25, SNX30, SOCS3, SOD2, SOD3, SPAG9, SPTSSA, SQLE, SQSTM1, SREBF1, SSR2, STARD3NL, STX10, SUSD2, TACC1, TACC2, TENT5B, TFCP2L1, TFPI, TGFBR2, TKT, TM7SF2, TMEM125, TMEM163, TMEM164, TMEM238, TMEM243, TMEM245, TMEM41B, TMEM87A, TMEM97, TNNC1, TPT1, TSC22D3, TSPAN13, TSPAN4, TSPYL2, TST, TTN, TUBA1C, TXNIP, UBC, UBTD1, UNC13B, USP13, USP54, VEPH1, VSIG10, WIF1, ZBTB16, ZFP36, ZNF385B

Column: jciinsight-9-175290-s233.xlsx-1A-Xu_Y_et_al_2016
Genes (87): AHCYL1, AIDA, ANXA5, ARFGEF3, ARID5B, ARMCX3, ATP7A, BEX2, BRAF, CACHD1, CCPG1, CD44, CEBPA, CEMIP2, CINP, CNST, COX7A2L, CPSF6, CREG1, CREM, CSTF3, DEGS1, DGKG, DNTTIP2, ELL2, FAM110C, FAM241A, FBXO3, FOXP1, FUNDC2, GHITM, GNPDA1, GPAT3, HSCB, HSPB8, IMPA1, IPMK, ISCU, LAPTM4A, LGALS3, MAFG, MED21, MED28, MLEC, MOB1B, MREG, MRPL32, NCR3LG1, NDFIP1, NUP58, PARD6B, PCGF5, PHF10, PLA2G12A, POLR2K, POLR3GL, PPP2R3A, RAB8B, RAPGEF2, RBM11, RHEB, RNF11, RNF128, RPS20, RPS27, SDHAF1, SH3BGRL2, SLC19A2, SLC25A33, SLC71A1, SLC9A1, SNX1, SPAG9, SPART, STARD3NL, SURF4, TDRKH, TMEM167B, TPMT, TREM1, TSPYL2, TUT7, TXNRD1, UGDH, USP12, VKORC1L1, ZNF280C
